Paper: PMC8047107
Source: Rummagene, which extracts columns of genes from supplementary tables. Genes are given as human symbols even where the study used another organism, and not in the table's order.

Column: Table_2.XLSX-Sheet1-Symbol
Caption: Click here for additional data file
Genes (126): SYDE1, PON3, HPSE, FAM43B, HSD11B1, TMEM191C, SYNJ2BP-COX16, GPX7, FUT8, PLPP3, HTRA3, BARX1, MSC, SLC16A14, NDRG4, HOXB6, SRPX, HOXA11, CMTM3, COL5A2, CCDC71L, FAM162A, EPB41L2, BIN1, FASN, SLC7A2, PLAAT1, SLC39A8, ACOT4, OLFM1, MSI1, NKX2-8, BNIP3, SOX18, PID1, TMEM74B, COL5A1, TMPRSS3, TNIK, GJA1, ALKBH4, TFPI, SYCE1L, RASL10B, FN1, GADD45G, KLHL35, ADD2, AKR1C1, PPFIA4, GDAP1, CKLF-CMTM1, CDA, PDZK1IP1, FPR1, TFR2, GPRC5B, H2BC13, KCNK5, CXCL1, EDN2, FBXO2, INHA, LPCAT1, EEF1A2, EPS8, NEDD8-MDP1, CCL2, ZHX1-C8orf76, S1PR3, SYK, SLC2A6, CYP27A1, IL1R1, GXYLT2, DNAJC30, NAMPT, GTF2IRD2, ADSS1, NDUFAF8, APLP1, TGM2, NALF2, PUS7, PAPSS2, ZNF469, GGT5, GAS1, C1QTNF1, SLC6A12, EPHA8, ASPHD1, CYP11A1, BMP4, CSF3, OGDHL, H4C16, PFKFB4, FOXG1, RBPMS2, FBXO32, VAX2, PRR5L, PGK1, PODXL2, SCAMP5, COL8A1, PTX3, KYNU, PCSK9, C11orf86, TNS1, TMEM45A, S100A8, VIM, GLP2R, PDK3, HIF1A, NEFL, LIMCH1, EGLN3, LAYN, ROS1, PHETA2, EGFL7, LOXL4

Column: Table_2.XLSX-Sheet1-Symbol_1
Caption: Click here for additional data file
Genes (140): RAB25, IFIT1, ZFP57, CGB7, PSAPL1, LAPTM5, A2ML1, IFI6, AMT, RPL3L, XBP1, CYP2E1, ITGA10, BST2, PRSS27, SCEL, MX1, C1orf54, GGT1, SBSN, DGLUCY, ATF3, TNNT3, CALHM3, SEMA3B, IFITM1, SNCG, GPR35, PLA2G6, AZGP1, NOXO1, MAL2, SNCAIP, KDR, NOG, DLX4, SULT2B1, LRIG3, FOLR1, OASL, MX2, POF1B, MYH14, SPINK5, ECI1, CAMK2A, FOLR3, EVPLL, SLC1A6, BUB1B-PAK6, ARL5B, SLC2A11, CRYAB, FZD8, LYPD6B, DQX1, AMTN, LMO4, MYEOV, HIC2, ADAP2, TSSK2, AGR2, PI4KA, UBA7, BICDL2, COMT, TRIM22, MST1, C5AR1, SERPINB7, HID1, PITPNC1, SERPINB2, AJAP1, DLG4, RAPGEF3, ADM2, SPMAP2, WNT9A, HCAR3, IRF9, HBEGF, ALG1L2, PHACTR3, CFAP144, PCDHGA9, IFI27, NUPR1, PIERCE2, WFDC5, IRF7, CKM, VWA7, TPTEP2-CSNK1E, SYT8, LGALS7B, ABCA3, DUSP8, CST6, KLK14, CDSN, KPNA7, IFI44, IFFO1, EPC1, CPE, HELZ2, ADHFE1, LDHD, COL2A1, KLF6, ARVCF, OAS1, ISG15, FOSB, ST14, REC8, PRR5-ARHGAP8, LGALS9B, OVOL1, NALCN, CCL24, LOC728392, LEMD1, ASPHD2, PRSS22, OAS2, WNT6, FZD10, TNFSF15, SPRR2D, FUT5, GRHL3, TMEM40, TMEM191B, WFDC12, ATP6V0E2, KRT81, DLX2
